Source: Rummagene, which extracts columns of genes from supplementary tables. Genes are given as human symbols even where the study used another organism, and not in the table's order.

Genes (5): RPS17 RPS13 RPS18 RPS16 RPS15
Column: SC-015-D3SC04715F-s002.pdf-1-S10

Paper: PMC10829017
